Paper: PMC11460631
Gene lists read by software from the paper's tables and supplementary files (Rummagene). Names were converted to human gene symbols, whatever the organism studied; row order is not kept.

Column: mmc1.docx-0-Channel_name
Genes (5): TRPA1, TRPM8, TRPV1, TRPV3, TRPV4
